Paper: PMC6525321 (part 1 of 8)
Gene lists read by software from the paper's tables and supplementary files (Rummagene). Names were converted to human gene symbols, whatever the organism studied; row order is not kept.

Column: mmc6.xlsx-Gene_cluster-Unnamed_1
Caption: nevertheless, found the limited sharing of gene modules across therapeutic areas (Figure S8 and **Table S5**)  Table S5. Regulatory Gene Clusters across Therapeutic Areas, Related to Figure 5
Genes (68): AAR2, AARS1, AATF, ABHD10, ABL2, ACAT2, ACO2, AHCY, ARHGAP11A, ATAD2B, ATF3, AURKA, BRD3, CACYBP, CARS1, CDC25A, CDCA3, CDCA8, CDK7, CDKN1A, CENPA, CENPF, CLCN6, CRYBG2, CSE1L, DDIT3, DHCR7, DHFR, DNAJB9, DNAJC9, EED, ELOVL6, ERO1B, FDFT1, FEN1, FHL2, GADD45A, HBP1, HECA, HMGB1, HMGCR, HMOX1, HSD17B7, INSIG1, KIF20A, KIF2C, MKI67, MKLN1, MOSPD1, MSMO1, MTHFD2, NAT10, NUCB2, PIMREG, PTTG1, RAB5B, RIOX1, RMC1, SPDL1, SQLE, SRSF3, TMEM41B, TPM1, UNG, UTP20, WBP2, WDR74, ZFP36

Column: mmc6.xlsx-Gene_cluster-Unnamed_2
Caption: nevertheless, found the limited sharing of gene modules across therapeutic areas (Figure S8 and **Table S5**)  Table S5. Regulatory Gene Clusters across Therapeutic Areas, Related to Figure 5
Genes (35): ABCE1, ACOT13, ADCK2, ADM, APBB1IP, ARFIP2, ATP1B1, CCNA2, CCNF, DDIT4, DEPDC1, DLGAP5, DTL, EXOSC2, FDPS, FOXM1, GCFC2, GINS2, GLRX, GTF2B, HDAC2, HMGCS1, HMMR, JUN, KIF4A, LIPA, MIEF1, NFKB1, NSDHL, NUP58, OSER1, PLK1, SHMT2, WDR12, WDR45

Column: mmc6.xlsx-Gene_cluster-Unnamed_3
Caption: nevertheless, found the limited sharing of gene modules across therapeutic areas (Figure S8 and **Table S5**)  Table S5. Regulatory Gene Clusters across Therapeutic Areas, Related to Figure 5
Genes (25): ABCF3, ACTN3, ADH5, ADPRM, ARRB2, ASB7, CENPB, CLK1, GINS1, GTSE1, HJURP, MAP1LC3B, MCM3, MRPL12, MRTO4, NEK2, NFKBIA, PPP1R15A, RIT1, SC5D, SLC19A1, SLC2A6, SQSTM1, TACC3, TPX2

Column: mmc6.xlsx-Gene_cluster-Unnamed_4
Caption: nevertheless, found the limited sharing of gene modules across therapeutic areas (Figure S8 and **Table S5**)  Table S5. Regulatory Gene Clusters across Therapeutic Areas, Related to Figure 5
Genes (14): ACVRL1, ADNP, ADSL, AFF4, ARSD, ASF1B, CLK4, CSK, KIF18B, MCM2, MCM6, RLF, SREBF2, YPEL5

Column: mmc6.xlsx-Gene_cluster-Unnamed_5
Caption: nevertheless, found the limited sharing of gene modules across therapeutic areas (Figure S8 and **Table S5**)  Table S5. Regulatory Gene Clusters across Therapeutic Areas, Related to Figure 5
Genes (11): ADAMTS12, ADNP2, AIMP2, AKIRIN1, ATG14, ATPAF2, CSTF1, DCP1A, MCM5, MTHFD1, NCAPH

Column: mmc6.xlsx-Gene_cluster-Unnamed_6
Caption: nevertheless, found the limited sharing of gene modules across therapeutic areas (Figure S8 and **Table S5**)  Table S5. Regulatory Gene Clusters across Therapeutic Areas, Related to Figure 5
Genes (11): ADRA2B, AGO2, ALG6, ARID4B, BCL10, BTG2, DOLK, GABPB1, PCNA, SRSF1, ZNF282

Column: mmc6.xlsx-Gene_cluster-Unnamed_7
Caption: nevertheless, found the limited sharing of gene modules across therapeutic areas (Figure S8 and **Table S5**)  Table S5. Regulatory Gene Clusters across Therapeutic Areas, Related to Figure 5
Genes (9): AEBP1, AHCTF1, APEX1, ATG12, BIN3, GEMIN4, GMEB2, HIKESHI, TOP2A

Column: mmc6.xlsx-Gene_cluster-Unnamed_8
Caption: nevertheless, found the limited sharing of gene modules across therapeutic areas (Figure S8 and **Table S5**)  Table S5. Regulatory Gene Clusters across Therapeutic Areas, Related to Figure 5
Genes (8): AGPAT1, AHSA1, ARL1, BACH1, BRD1, CA4, GEMIN6, IER2

Column: mmc6.xlsx-Gene_cluster-Unnamed_9
Caption: nevertheless, found the limited sharing of gene modules across therapeutic areas (Figure S8 and **Table S5**)  Table S5. Regulatory Gene Clusters across Therapeutic Areas, Related to Figure 5
Genes (8): AIDA, AKAP10, ARPC1B, BAZ2B, BRF2, CALCOCO1, HPS6, KBTBD2

Column: mmc6.xlsx-Gene_cluster-Unnamed_10
Caption: nevertheless, found the limited sharing of gene modules across therapeutic areas (Figure S8 and **Table S5**)  Table S5. Regulatory Gene Clusters across Therapeutic Areas, Related to Figure 5
Genes (8): ALDH5A1, ALKBH1, ARPC5, BNIP2, C11orf68, CAT, IMP3, NDEL1

Column: mmc6.xlsx-Gene_cluster-Unnamed_11
Caption: nevertheless, found the limited sharing of gene modules across therapeutic areas (Figure S8 and **Table S5**)  Table S5. Regulatory Gene Clusters across Therapeutic Areas, Related to Figure 5
Genes (8): AMD1, ANGPTL2, ASB13, BRAF, CEP104, KEAP1, NCBP3, PSPC1

Column: mmc6.xlsx-Gene_cluster-Unnamed_12
Caption: nevertheless, found the limited sharing of gene modules across therapeutic areas (Figure S8 and **Table S5**)  Table S5. Regulatory Gene Clusters across Therapeutic Areas, Related to Figure 5
Genes (8): ANKLE2, AP3S1, ASH2L, BRD4, CDC42EP2, CHRNG, KIAA0586, RSRC2

Column: mmc6.xlsx-Gene_cluster-Unnamed_13
Caption: nevertheless, found the limited sharing of gene modules across therapeutic areas (Figure S8 and **Table S5**)  Table S5. Regulatory Gene Clusters across Therapeutic Areas, Related to Figure 5
Genes (8): ANKRD17, APOBR, ATMIN, BTG3, CDCA4, CLEC10A, LCMT2, TIPARP

Column: mmc6.xlsx-Gene_cluster-Unnamed_14
Caption: nevertheless, found the limited sharing of gene modules across therapeutic areas (Figure S8 and **Table S5**)  Table S5. Regulatory Gene Clusters across Therapeutic Areas, Related to Figure 5
Genes (8): ANP32B, ARHGAP1, ATP2A2, CCDC186, CDK1, COL8A2, METTL13, YTHDC1

Column: mmc6.xlsx-Gene_cluster-Unnamed_15
Caption: nevertheless, found the limited sharing of gene modules across therapeutic areas (Figure S8 and **Table S5**)  Table S5. Regulatory Gene Clusters across Therapeutic Areas, Related to Figure 5
Genes (7): AREL1, ARHGAP44, ARK2N, BRCC3, CLTC, CRELD1, NEIL3

Column: mmc6.xlsx-Gene_cluster-Unnamed_16
Caption: nevertheless, found the limited sharing of gene modules across therapeutic areas (Figure S8 and **Table S5**)  Table S5. Regulatory Gene Clusters across Therapeutic Areas, Related to Figure 5
Genes (7): ARF6, ARSA, COIL, CRMP1, MTNAP1, ODR4, PALB2

Column: mmc6.xlsx-Gene_cluster-Unnamed_17
Caption: nevertheless, found the limited sharing of gene modules across therapeutic areas (Figure S8 and **Table S5**)  Table S5. Regulatory Gene Clusters across Therapeutic Areas, Related to Figure 5
Genes (7): ARHGAP12, ATP2A3, C1GALT1C1, CCNL1, CUL7, DDX54, RAN

Column: mmc6.xlsx-Gene_cluster-Unnamed_18
Caption: nevertheless, found the limited sharing of gene modules across therapeutic areas (Figure S8 and **Table S5**)  Table S5. Regulatory Gene Clusters across Therapeutic Areas, Related to Figure 5
Genes (7): ARHGAP19, ATP6V1E1, C2CD5, CCNT1, DIABLO, DNAJC4, SNUPN

Column: mmc6.xlsx-Gene_cluster-Unnamed_19
Caption: nevertheless, found the limited sharing of gene modules across therapeutic areas (Figure S8 and **Table S5**)  Table S5. Regulatory Gene Clusters across Therapeutic Areas, Related to Figure 5
Genes (7): ARID4A, ATP7A, CCNT2, DNAAF2, DOK5, LDAH, SUPT16H

Column: mmc6.xlsx-Gene_cluster-Unnamed_20
Caption: nevertheless, found the limited sharing of gene modules across therapeutic areas (Figure S8 and **Table S5**)  Table S5. Regulatory Gene Clusters across Therapeutic Areas, Related to Figure 5
Genes (6): ARIH1, ATXN10, C2orf68, DNAJB1, NOCT, TDP1

Column: mmc6.xlsx-Gene_cluster-Unnamed_21
Caption: nevertheless, found the limited sharing of gene modules across therapeutic areas (Figure S8 and **Table S5**)  Table S5. Regulatory Gene Clusters across Therapeutic Areas, Related to Figure 5
Genes (7): ARPC5L, BAG6, CDK17, DNMT3B, FGF23, HPF1, TRIM27

Column: mmc6.xlsx-Gene_cluster-Unnamed_22
Caption: nevertheless, found the limited sharing of gene modules across therapeutic areas (Figure S8 and **Table S5**)  Table S5. Regulatory Gene Clusters across Therapeutic Areas, Related to Figure 5
Genes (7): ASB6, BIRC7, CBR1, CENPC, DPF2, FLOT1, UBL4A

Column: mmc6.xlsx-Gene_cluster-Unnamed_23
Caption: nevertheless, found the limited sharing of gene modules across therapeutic areas (Figure S8 and **Table S5**)  Table S5. Regulatory Gene Clusters across Therapeutic Areas, Related to Figure 5
Genes (6): ASNSD1, BLNK, CBX5, CGGBP1, GHRH, UMPS

Column: mmc6.xlsx-Gene_cluster-Unnamed_24
Caption: nevertheless, found the limited sharing of gene modules across therapeutic areas (Figure S8 and **Table S5**)  Table S5. Regulatory Gene Clusters across Therapeutic Areas, Related to Figure 5
Genes (7): ASXL1, BSG, CHIC2, ERCC6L, GLO1, SGF29, ZC3H4

Column: mmc6.xlsx-Gene_cluster-Unnamed_25
Caption: nevertheless, found the limited sharing of gene modules across therapeutic areas (Figure S8 and **Table S5**)  Table S5. Regulatory Gene Clusters across Therapeutic Areas, Related to Figure 5
Genes (7): AUNIP, C1orf54, CCDC51, COQ10B, GNL1, SLF2, ZFP64

Column: mmc6.xlsx-Gene_cluster-Unnamed_26
Caption: nevertheless, found the limited sharing of gene modules across therapeutic areas (Figure S8 and **Table S5**)  Table S5. Regulatory Gene Clusters across Therapeutic Areas, Related to Figure 5
Genes (6): BAG5, CA7, CCT4, CSGALNACT2, FNBP4, GRPR

Column: mmc6.xlsx-Gene_cluster-Unnamed_27
Caption: nevertheless, found the limited sharing of gene modules across therapeutic areas (Figure S8 and **Table S5**)  Table S5. Regulatory Gene Clusters across Therapeutic Areas, Related to Figure 5
Genes (6): BCOR, CAV3, CCN1, CDKN2C, FRAT2, GUK1

Column: mmc6.xlsx-Gene_cluster-Unnamed_28
Caption: nevertheless, found the limited sharing of gene modules across therapeutic areas (Figure S8 and **Table S5**)  Table S5. Regulatory Gene Clusters across Therapeutic Areas, Related to Figure 5
Genes (6): BLM, CDH13, COA3, DNMBP, H6PD, HMGXB4

Column: mmc6.xlsx-Gene_cluster-Unnamed_29
Caption: nevertheless, found the limited sharing of gene modules across therapeutic areas (Figure S8 and **Table S5**)  Table S5. Regulatory Gene Clusters across Therapeutic Areas, Related to Figure 5
Genes (5): BRIX1, CDIP1, COG2, DRD1, HNRNPA2B1

Column: mmc6.xlsx-Gene_cluster-Unnamed_30
Caption: nevertheless, found the limited sharing of gene modules across therapeutic areas (Figure S8 and **Table S5**)  Table S5. Regulatory Gene Clusters across Therapeutic Areas, Related to Figure 5
Genes (5): ADA2, BRPF1, CSTF2T, DUSP1, ING2

Column: mmc6.xlsx-Gene_cluster-Unnamed_31
Caption: nevertheless, found the limited sharing of gene modules across therapeutic areas (Figure S8 and **Table S5**)  Table S5. Regulatory Gene Clusters across Therapeutic Areas, Related to Figure 5
Genes (6): BTAF1, CETN2, DAG1, DNAAF5, EGR1, ING3

Column: mmc6.xlsx-Gene_cluster-Unnamed_32
Caption: nevertheless, found the limited sharing of gene modules across therapeutic areas (Figure S8 and **Table S5**)  Table S5. Regulatory Gene Clusters across Therapeutic Areas, Related to Figure 5
Genes (6): BUB3, CFB, DARS2, ELF1, HECW1, JARID2

Column: mmc6.xlsx-Gene_cluster-Unnamed_33
Caption: nevertheless, found the limited sharing of gene modules across therapeutic areas (Figure S8 and **Table S5**)  Table S5. Regulatory Gene Clusters across Therapeutic Areas, Related to Figure 5
Genes (5): CHKB, DCLRE1A, HOXB1, KATNA1, SINHCAF

Column: mmc6.xlsx-Gene_cluster-Unnamed_34
Caption: nevertheless, found the limited sharing of gene modules across therapeutic areas (Figure S8 and **Table S5**)  Table S5. Regulatory Gene Clusters across Therapeutic Areas, Related to Figure 5
Genes (6): C12orf43, CHMP5, DCTPP1, FNDC3B, HPSE, KLHL25

Column: mmc6.xlsx-Gene_cluster-Unnamed_36
Caption: nevertheless, found the limited sharing of gene modules across therapeutic areas (Figure S8 and **Table S5**)  Table S5. Regulatory Gene Clusters across Therapeutic Areas, Related to Figure 5
Genes (6): C1orf174, CIB2, ENDOG, FOS, KIF25, LSG1

Column: mmc6.xlsx-Gene_cluster-Unnamed_37
Caption: nevertheless, found the limited sharing of gene modules across therapeutic areas (Figure S8 and **Table S5**)  Table S5. Regulatory Gene Clusters across Therapeutic Areas, Related to Figure 5
Genes (6): C2orf42, CLDN17, ERI2, FOXE1, KIF26B, MARCHF7

Column: mmc6.xlsx-Gene_cluster-Unnamed_38
Caption: nevertheless, found the limited sharing of gene modules across therapeutic areas (Figure S8 and **Table S5**)  Table S5. Regulatory Gene Clusters across Therapeutic Areas, Related to Figure 5
Genes (6): CLIC5, FANCF, FOXO1, KRT3, MCM9, WDCP

Column: mmc6.xlsx-Gene_cluster-Unnamed_39
Caption: nevertheless, found the limited sharing of gene modules across therapeutic areas (Figure S8 and **Table S5**)  Table S5. Regulatory Gene Clusters across Therapeutic Areas, Related to Figure 5
Genes (5): CLIP3, FARS2, GABPA, MLH3, TSLIG2

Column: mmc6.xlsx-Gene_cluster-Unnamed_40
Caption: nevertheless, found the limited sharing of gene modules across therapeutic areas (Figure S8 and **Table S5**)  Table S5. Regulatory Gene Clusters across Therapeutic Areas, Related to Figure 5
Genes (5): CNTFR, FBXL15, GADD45B, INTS15, MRFAP1L1

Column: mmc6.xlsx-Gene_cluster-Unnamed_41
Caption: nevertheless, found the limited sharing of gene modules across therapeutic areas (Figure S8 and **Table S5**)  Table S5. Regulatory Gene Clusters across Therapeutic Areas, Related to Figure 5
Genes (6): COL1A2, FH, GMEB1, MAML3, MTERF1, TRMO

Column: mmc6.xlsx-Gene_cluster-Unnamed_42
Caption: nevertheless, found the limited sharing of gene modules across therapeutic areas (Figure S8 and **Table S5**)  Table S5. Regulatory Gene Clusters across Therapeutic Areas, Related to Figure 5
Genes (6): CANT1, DIPK2B, FKTN, GOLT1B, MANEA, MYO10

Column: mmc6.xlsx-Gene_cluster-Unnamed_43
Caption: nevertheless, found the limited sharing of gene modules across therapeutic areas (Figure S8 and **Table S5**)  Table S5. Regulatory Gene Clusters across Therapeutic Areas, Related to Figure 5
Genes (6): CAPN7, CYB5B, FTSJ1, GON4L, MPV17, NFIL3

Column: mmc6.xlsx-Gene_cluster-Unnamed_44
Caption: nevertheless, found the limited sharing of gene modules across therapeutic areas (Figure S8 and **Table S5**)  Table S5. Regulatory Gene Clusters across Therapeutic Areas, Related to Figure 5
Genes (6): CASC3, CYP2D6, GPATCH2L, MRM2, NDUFB8, NMD3

Column: mmc6.xlsx-Gene_cluster-Unnamed_45
Caption: nevertheless, found the limited sharing of gene modules across therapeutic areas (Figure S8 and **Table S5**)  Table S5. Regulatory Gene Clusters across Therapeutic Areas, Related to Figure 5
Genes (6): CBLL1, DCLK2, GLOD4, GSTM3, NOP14, NOVA2

Column: mmc6.xlsx-Gene_cluster-Unnamed_46
Caption: nevertheless, found the limited sharing of gene modules across therapeutic areas (Figure S8 and **Table S5**)  Table S5. Regulatory Gene Clusters across Therapeutic Areas, Related to Figure 5
Genes (6): CCDC59, DECR1, GLT8D1, H1-0, NR2E3, NUBP1

Column: mmc6.xlsx-Gene_cluster-Unnamed_47
Caption: nevertheless, found the limited sharing of gene modules across therapeutic areas (Figure S8 and **Table S5**)  Table S5. Regulatory Gene Clusters across Therapeutic Areas, Related to Figure 5
Genes (6): CCDC85B, DRD2, H1-10, HADH, OR2H1, PFKP

Column: mmc6.xlsx-Gene_cluster-Unnamed_48
Caption: nevertheless, found the limited sharing of gene modules across therapeutic areas (Figure S8 and **Table S5**)  Table S5. Regulatory Gene Clusters across Therapeutic Areas, Related to Figure 5
Genes (6): DYRK4, HIPK1, ICMT, OVGP1, PHF20, POLR1G

Column: mmc6.xlsx-Gene_cluster-Unnamed_49
Caption: nevertheless, found the limited sharing of gene modules across therapeutic areas (Figure S8 and **Table S5**)  Table S5. Regulatory Gene Clusters across Therapeutic Areas, Related to Figure 5
Genes (6): CDC123, EGFL6, H1-2, IDH1, PARD6A, PHF3

Column: mmc6.xlsx-Gene_cluster-Unnamed_50
Caption: nevertheless, found the limited sharing of gene modules across therapeutic areas (Figure S8 and **Table S5**)  Table S5. Regulatory Gene Clusters across Therapeutic Areas, Related to Figure 5
Genes (6): CDC25B, EPOR, H2BC11, ITGB1BP1, PCDHGB5, PTRH2

Column: mmc6.xlsx-Gene_cluster-Unnamed_51
Caption: nevertheless, found the limited sharing of gene modules across therapeutic areas (Figure S8 and **Table S5**)  Table S5. Regulatory Gene Clusters across Therapeutic Areas, Related to Figure 5
Genes (6): CDC42EP4, ESM1, HSF2, KBTBD4, PHC1, RAE1

Column: mmc6.xlsx-Gene_cluster-Unnamed_52
Caption: nevertheless, found the limited sharing of gene modules across therapeutic areas (Figure S8 and **Table S5**)  Table S5. Regulatory Gene Clusters across Therapeutic Areas, Related to Figure 5
Genes (6): CDC6, FAM149B1, HSPA13, KNOP1, PHKA2, RBM22

Column: mmc6.xlsx-Gene_cluster-Unnamed_53
Caption: nevertheless, found the limited sharing of gene modules across therapeutic areas (Figure S8 and **Table S5**)  Table S5. Regulatory Gene Clusters across Therapeutic Areas, Related to Figure 5
Genes (5): CDK12, FGF5, IKZF5, PIGN, RFWD3

Column: mmc6.xlsx-Gene_cluster-Unnamed_54
Caption: nevertheless, found the limited sharing of gene modules across therapeutic areas (Figure S8 and **Table S5**)  Table S5. Regulatory Gene Clusters across Therapeutic Areas, Related to Figure 5
Genes (6): CDKN2AIP, FIG4, IL6, LRRC20, PSG11, RNF114

Column: mmc6.xlsx-Gene_cluster-Unnamed_55
Caption: nevertheless, found the limited sharing of gene modules across therapeutic areas (Figure S8 and **Table S5**)  Table S5. Regulatory Gene Clusters across Therapeutic Areas, Related to Figure 5
Genes (6): CDKN3, FILIP1L, INHBA, LSM2, RBM41, RNF138

Column: mmc6.xlsx-Gene_cluster-Unnamed_56
Caption: nevertheless, found the limited sharing of gene modules across therapeutic areas (Figure S8 and **Table S5**)  Table S5. Regulatory Gene Clusters across Therapeutic Areas, Related to Figure 5
Genes (6): CDR2, FLT4, IRF1, MAGEF1, OBI1, ROGDI

Column: mmc6.xlsx-Gene_cluster-Unnamed_57
Caption: nevertheless, found the limited sharing of gene modules across therapeutic areas (Figure S8 and **Table S5**)  Table S5. Regulatory Gene Clusters across Therapeutic Areas, Related to Figure 5
Genes (5): CEBPB, GAS6, JMJD1C, MAT2A, SAV1

Column: mmc6.xlsx-Gene_cluster-Unnamed_58
Caption: nevertheless, found the limited sharing of gene modules across therapeutic areas (Figure S8 and **Table S5**)  Table S5. Regulatory Gene Clusters across Therapeutic Areas, Related to Figure 5
Genes (6): CELF1, GDI1, JUNB, MDH1, SEMA3A, SETD2

Column: mmc6.xlsx-Gene_cluster-Unnamed_59
Caption: nevertheless, found the limited sharing of gene modules across therapeutic areas (Figure S8 and **Table S5**)  Table S5. Regulatory Gene Clusters across Therapeutic Areas, Related to Figure 5
Genes (6): CPAP, GHITM, KCNJ15, MKKS, SF3B4, SLC1A7

Column: mmc6.xlsx-Gene_cluster-Unnamed_60
Caption: nevertheless, found the limited sharing of gene modules across therapeutic areas (Figure S8 and **Table S5**)  Table S5. Regulatory Gene Clusters across Therapeutic Areas, Related to Figure 5
Genes (6): CENPN, GLT8D2, KDM6B, MLX, SHOC2, SLC22A17

Column: mmc6.xlsx-Gene_cluster-Unnamed_61
Caption: nevertheless, found the limited sharing of gene modules across therapeutic areas (Figure S8 and **Table S5**)  Table S5. Regulatory Gene Clusters across Therapeutic Areas, Related to Figure 5
Genes (6): CEP192, GM2A, KHDC4, MRPL15, SLC20A1, SLC34A2

Column: mmc6.xlsx-Gene_cluster-Unnamed_62
Caption: nevertheless, found the limited sharing of gene modules across therapeutic areas (Figure S8 and **Table S5**)  Table S5. Regulatory Gene Clusters across Therapeutic Areas, Related to Figure 5
Genes (6): ADGRF5, CEP350, KLF6, MRPL17, SLC25A38, SLC4A3

Column: mmc6.xlsx-Gene_cluster-Unnamed_63
Caption: nevertheless, found the limited sharing of gene modules across therapeutic areas (Figure S8 and **Table S5**)  Table S5. Regulatory Gene Clusters across Therapeutic Areas, Related to Figure 5
Genes (6): CEP76, GPRC5D, KLF7, MRPL24, SLC6A7, SMC4

Column: mmc6.xlsx-Gene_cluster-Unnamed_64
Caption: nevertheless, found the limited sharing of gene modules across therapeutic areas (Figure S8 and **Table S5**)  Table S5. Regulatory Gene Clusters across Therapeutic Areas, Related to Figure 5
Genes (6): AFG2B, CEP85, HHLA1, KLHL24, MRPL3, SLCO3A1

Column: mmc6.xlsx-Gene_cluster-Unnamed_65
Caption: nevertheless, found the limited sharing of gene modules across therapeutic areas (Figure S8 and **Table S5**)  Table S5. Regulatory Gene Clusters across Therapeutic Areas, Related to Figure 5
Genes (6): CHD1, H2BC21, LDLR, MRPS27, SP100, SRRD

Column: mmc6.xlsx-Gene_cluster-Unnamed_66
Caption: nevertheless, found the limited sharing of gene modules across therapeutic areas (Figure S8 and **Table S5**)  Table S5. Regulatory Gene Clusters across Therapeutic Areas, Related to Figure 5
Genes (6): CHD8, LEPROT, MRPS33, RIDA, SPINT1, SYNCRIP

Column: mmc6.xlsx-Gene_cluster-Unnamed_67
Caption: nevertheless, found the limited sharing of gene modules across therapeutic areas (Figure S8 and **Table S5**)  Table S5. Regulatory Gene Clusters across Therapeutic Areas, Related to Figure 5
Genes (6): CHERP, HSPB3, LRIG2, MSH2, TBK1, TEX13A

Column: mmc6.xlsx-Gene_cluster-Unnamed_68
Caption: nevertheless, found the limited sharing of gene modules across therapeutic areas (Figure S8 and **Table S5**)  Table S5. Regulatory Gene Clusters across Therapeutic Areas, Related to Figure 5
Genes (6): CHMP7, IFT27, MAFF, MTIF2, TBP, TMSB4Y

Column: mmc6.xlsx-Gene_cluster-Unnamed_69
Caption: nevertheless, found the limited sharing of gene modules across therapeutic areas (Figure S8 and **Table S5**)  Table S5. Regulatory Gene Clusters across Therapeutic Areas, Related to Figure 5
Genes (6): CHORDC1, IFT57, MAK, NACC2, TGS1, TRIM10

Column: mmc6.xlsx-Gene_cluster-Unnamed_70
Caption: nevertheless, found the limited sharing of gene modules across therapeutic areas (Figure S8 and **Table S5**)  Table S5. Regulatory Gene Clusters across Therapeutic Areas, Related to Figure 5
Genes (6): CHRNA5, IFT74, MARCHF5, NDC80, TNPO1, TRNAU1AP

Column: mmc6.xlsx-Gene_cluster-Unnamed_71
Caption: nevertheless, found the limited sharing of gene modules across therapeutic areas (Figure S8 and **Table S5**)  Table S5. Regulatory Gene Clusters across Therapeutic Areas, Related to Figure 5
Genes (6): CHST10, IL25, NDRG3, OGA, TOE1, VPS41

Column: mmc6.xlsx-Gene_cluster-Unnamed_72
Caption: nevertheless, found the limited sharing of gene modules across therapeutic areas (Figure S8 and **Table S5**)  Table S5. Regulatory Gene Clusters across Therapeutic Areas, Related to Figure 5
Genes (6): CHSY1, INA, MTF2, NIF3L1, TRIM33, ZNF154

Column: mmc6.xlsx-Gene_cluster-Unnamed_73
Caption: nevertheless, found the limited sharing of gene modules across therapeutic areas (Figure S8 and **Table S5**)  Table S5. Regulatory Gene Clusters across Therapeutic Areas, Related to Figure 5
Genes (6): CHTOP, INTS1, NAALAD2, NIPSNAP1, TSKU, ZSCAN18

Column: mmc6.xlsx-Gene_cluster-Unnamed_74
Caption: nevertheless, found the limited sharing of gene modules across therapeutic areas (Figure S8 and **Table S5**)  Table S5. Regulatory Gene Clusters across Therapeutic Areas, Related to Figure 5
Genes (5): CKAP5, ISYNA1, NIPBL, NIT2, TTI2

Column: mmc6.xlsx-Gene_cluster-Unnamed_75
Caption: nevertheless, found the limited sharing of gene modules across therapeutic areas (Figure S8 and **Table S5**)  Table S5. Regulatory Gene Clusters across Therapeutic Areas, Related to Figure 5
Genes (5): CKS2, ITGA1, NKRF, NPC1, UPF1

Column: mmc6.xlsx-Gene_cluster-Unnamed_76
Caption: nevertheless, found the limited sharing of gene modules across therapeutic areas (Figure S8 and **Table S5**)  Table S5. Regulatory Gene Clusters across Therapeutic Areas, Related to Figure 5
Genes (5): CLCF1, ITGB7, NSMCE4A, NXF1, USP12

Column: mmc6.xlsx-Gene_cluster-Unnamed_77
Caption: nevertheless, found the limited sharing of gene modules across therapeutic areas (Figure S8 and **Table S5**)  Table S5. Regulatory Gene Clusters across Therapeutic Areas, Related to Figure 5
Genes (5): CLP1, KCNA10, NTHL1, PELI2, UTP18

Column: mmc6.xlsx-Gene_cluster-Unnamed_78
Caption: nevertheless, found the limited sharing of gene modules across therapeutic areas (Figure S8 and **Table S5**)  Table S5. Regulatory Gene Clusters across Therapeutic Areas, Related to Figure 5
Genes (5): COA7, KCNH2, NUDT6, PEX13, VGLL4

Column: mmc6.xlsx-Gene_cluster-Unnamed_79
Caption: nevertheless, found the limited sharing of gene modules across therapeutic areas (Figure S8 and **Table S5**)  Table S5. Regulatory Gene Clusters across Therapeutic Areas, Related to Figure 5
Genes (5): CREBBP, KCNJ5, NUP37, PHIP, XBP1

Column: mmc6.xlsx-Gene_cluster-Unnamed_80
Caption: nevertheless, found the limited sharing of gene modules across therapeutic areas (Figure S8 and **Table S5**)  Table S5. Regulatory Gene Clusters across Therapeutic Areas, Related to Figure 5
Genes (5): CRK, KCNMB2, OCEL1, PHTF2, ZNF212

Column: mmc6.xlsx-Gene_cluster-Unnamed_81
Caption: nevertheless, found the limited sharing of gene modules across therapeutic areas (Figure S8 and **Table S5**)  Table S5. Regulatory Gene Clusters across Therapeutic Areas, Related to Figure 5
Genes (5): CSNK1D, KCNMB4, PAAF1, PKN2, ZNF267

Column: mmc6.xlsx-Gene_cluster-Unnamed_82
Caption: nevertheless, found the limited sharing of gene modules across therapeutic areas (Figure S8 and **Table S5**)  Table S5. Regulatory Gene Clusters across Therapeutic Areas, Related to Figure 5
Genes (5): CTCF, KDR, PAOX, PLK3, ZNF408

Column: mmc6.xlsx-Gene_cluster-Unnamed_83
Caption: nevertheless, found the limited sharing of gene modules across therapeutic areas (Figure S8 and **Table S5**)  Table S5. Regulatory Gene Clusters across Therapeutic Areas, Related to Figure 5
Genes (5): CWC25, DELE1, PARG, PMAIP1, ZNF592

Column: mmc6.xlsx-Gene_cluster-Unnamed_84
Caption: nevertheless, found the limited sharing of gene modules across therapeutic areas (Figure S8 and **Table S5**)  Table S5. Regulatory Gene Clusters across Therapeutic Areas, Related to Figure 5
Genes (5): DBF4, PCBP1, PNISR, RUBCNL, ZNF639

Column: mmc6.xlsx-Gene_cluster-Unnamed_85
Caption: nevertheless, found the limited sharing of gene modules across therapeutic areas (Figure S8 and **Table S5**)  Table S5. Regulatory Gene Clusters across Therapeutic Areas, Related to Figure 5
Genes (5): DBR1, JCAD, PCYOX1L, PTBP2, ZNF668
